Paper: PMC3176328
Source: Rummagene, which extracts columns of genes from supplementary tables. Genes are given as human symbols even where the study used another organism, and not in the table's order.

Column: v1.xml-Table_1-Metastasis_Oncogene_Candidates
Genes (18): ACP5, ANLN, ASF1B, DEPDC1, FSCN1, HMGB1, HOXA1, HSF1, ITGB3BP, MCM7, MTHFD2, NCAPH, NDC80, RNF2, SPAG5, UBE2C, UCHL5, VSIG4
